Gene lists read by software from the paper's tables and supplementary files (Rummagene). Names were converted to human gene symbols, whatever the organism studied; row order is not kept.

Genes (12): ZYX VCL NME1 ARPC2 RALA RAB5C ARPC4 MAPRE1 ACTN4 ACTN1 ARPC1A RAB7A
Column: antioxidants-12-00300.nxml--Epithelial_Adherens_Junction_Signaling
Caption: (subunit A9 log2 ratio = 0.429) and NDUFB10 (subunit B10, log2 ratio = 1.413) (**Table 5**)  Proteins involved in the Glycolysis pathwayGene NameALDOAALDOCENO1ENO2GAPDHGPIPFKLPFKMPGAM1PGK1PKMTPI1

Genes (21): RAC1 RRAS2 COL4A2 RAP1B STAT1 MAP2K2 RALA COL6A3 COL1A1 MAPK1 COL6A1 FN1 COL15A1 COL5A1 COL1A2 ITGB1 LAMA2 COL6A2 COL18A1 RRAS COL3A1
Column: antioxidants-12-00300.nxml--Wound_Healing_Signaling_Pathway
Caption: (subunit A9 log2 ratio = 0.429) and NDUFB10 (subunit B10, log2 ratio = 1.413) (**Table 5**)  Proteins involved in the Glycolysis pathwayGene NameALDOAALDOCENO1ENO2GAPDHGPIPFKLPFKMPGAM1PGK1PKMTPI1

Genes (18): SOD2 SOD1 MAPK1 GSTO1 AKR1A1 RRAS GSR TXNRD1 RALA CLPP TXN GSTM1 GSTM3 RRAS2 MAP2K2 RAP1B GSTP1 EPHX1
Column: antioxidants-12-00300.nxml--Nrf2-Mediated_Oxidative_Stress_Response
Caption: (subunit A9 log2 ratio = 0.429) and NDUFB10 (subunit B10, log2 ratio = 1.413) (**Table 5**)  Proteins involved in the Glycolysis pathwayGene NameALDOAALDOCENO1ENO2GAPDHGPIPFKLPFKMPGAM1PGK1PKMTPI1

Genes (12): PFKL ALDOA TPI1 ENO1 PGAM1 PFKM ALDOC PGK1 GPI GAPDH ENO2 PKM
Column: antioxidants-12-00300.nxml--Glycolysis
Caption: (subunit A9 log2 ratio = 0.429) and NDUFB10 (subunit B10, log2 ratio = 1.413) (**Table 5**)  Proteins involved in the Glycolysis pathwayGene NameALDOAALDOCENO1ENO2GAPDHGPIPFKLPFKMPGAM1PGK1PKMTPI1

Paper: PMC9951876
